Paper: PMC12662428
Gene lists read by software from the paper's tables and supplementary files (Rummagene). Names were converted to human gene symbols, whatever the organism studied; row order is not kept.

Column: medi-104-e46000-s001.xlsx-Sheet1-Unnamed_1; medi-104-e46000-s001.xlsx-Sheet3-Unnamed_7; medi-104-e46000-s001.xlsx-Sheet4-Unnamed_1; medi-104-e46000-s001.xlsx-Sheet5-Unnamed_1; medi-104-e46000-s001.xlsx-Sheet7-Unnamed_1; and 1 more
Genes (10): ANGPTL3, APOB, APOC3, CETP, HMGCR, LDLR, LPL, NPC1L1, PCSK9, PPARA

Column: medi-104-e46000-s001.xlsx-Sheet6-Supplementary_Table_6_The_MR_PRESSO_results_for_MR_analyses
Genes (11): ABCG5, ABCG8, ANGPTL3, APOB, APOC3, CETP, HMGCR, LDLR, LPL, NPC1L1, PCSK9

Column: medi-104-e46000-s001.xlsx-Sheet10-Unnamed_2; medi-104-e46000-s001.xlsx-Sheet10-Unnamed_4
Genes (11): ABCG5, ABCG8, APOB, APOC3, CETP, HMGCR, LDLR, LPL, NPC1L1, PCSK9, PPARA
